Paper: PMC2628677 (part 2 of 5)
Gene lists read by software from the paper's tables and supplementary files (Rummagene). Names were converted to human gene symbols, whatever the organism studied; row order is not kept.

Column: 1755-8794-2-1-S1.xls-Celiac_500kb-Ensembl
Genes (599): CMSS1, MPZL2, MAN1A1, SF3A1, SF1, FN3KRP, HAGHL, NEBL, CAMK2D, HDDC2, AKAP10, TMEM51, HBZ, DSP, SKAP2, EPHX2, SETD4, NT5C3B, BLZF1, MPHOSPH10, TMEM80, FOLR3, INPP5E, ANKMY1, LRRC8C, SPSB2, ATP5MK, RTN4, OLIG1, KCNK17, KAZN, GPR180, MRPL27, VSIG10, CXCL5, NFE2L3, TIMM10, SYNGR1, FAAP20, PAQR6, PHGDH, CRIPT, ADCK1, TAMM41, SLC46A3, MRPL54, DEGS1, MED16, CBS, NSUN4, AOC1, SH3YL1, RNASE3, RTP1, HLA-DRB1, PDXK, RAD51C, FOXRED1, PRMT5, CLEC12A, ERAP2, SUCLG1, PIAS2, PAPSS1, MAD2L1BP, CEACAM21, DCLRE1B, IGFLR1, CPA5, BEGAIN, COLGALT2, TYW2, EBPL, KREMEN1, THNSL2, SPNS1, TFG, CHPT1, GINS3, AMFR, IFITM3, EXOSC9, YDJC, NFXL1, ACACB, PLA2G4C, ZMIZ2, ZFP14, NT5DC3, MAGEF1, GATM, GOLGB1, PPIE, ARNT, YBEY, ABCC3, GNB5, GCAT, OLFM1, UVSSA, MRPL43, SLC67A1, TEK, A4GALT, ARHGAP27, UBR7, STOX1, RNF182, ACP5, EIF5, BTN3A3, PRORP, NDUFA10, SGF29, DNAH9, SERPINB6, KIR3DL1, TTC19, PASK, CD207, PITRM1, GCNT2, NQO2, TEX30, MSLN, KLC3, FAM216A, CD9, MED1, KLHL35, GGH, MAP3K2, GRHPR, SARS2, TARDBP, IRX3, SLC2A8, PADI2, SVBP, CALCOCO2, SH2D3C, XKR3, GCDH, ADGRE2, DNAJC15, GP1BA, SLC48A1, ATF7IP2, DHRS12, SCAPER, ZC2HC1A, NOD2, CFD, MRPL19, BNIPL, MT1X, EEF1E1, SULF2, KRT23, TRPM8, SCGB3A2, C19orf33, NUDT2, PEX7, RAP1GAP, LPCAT2, ASNSD1, PCNT, LIAT1, ANKDD1A, WDR41, MTFR1, CMBL, ASGR2, FAM167A, RSU1, SQSTM1, INPP4A, GLMP, RELCH, ZHX2, ADI1, NT5M, DPYSL4, TTC9C, MED22, VASH1, TSPAN14, NAGK, TAF5L, EZH2, UAP1L1, ERCC6L2, CTSF, B3GALT5, CDK5R1, TTLL4, BRWD1, P3H3, STRN3, NMRK1, PTER, DDX59, CDKN3, FAM53A, BAMBI, S100P, VAMP4, CDC7, GSTM3, RRP7A, CENATAC, OXTR, VNN2, SLC35D4, PI16, SCP2, MTX1, VSTM1, OAS1, SNX19, MYOM2, NUP35, H1-2, RPS6KA2, CYP4F12, GRB2, SSU72, ARRDC4, DHX57, CLEC4C, KRT73, CHST13, ABLIM3, BRINP2, OR2T8, HPD, ACTA2, ADAM2, RCVRN, RAB14, ZFP2, SHTN1, RPL28, MCTP1, CAT, AFG2B, CNOT7, RTN1, DHX38, MDGA1, COMMD5, SMAD5, TNNT1, HYAL3, NCAPD2, PEX6, SLC36A1, SMC6, MACROH2A1, SNX29, SLC37A2, CCDC24, ZNF354A, PILRB, VRK3, SPDYA, WLS, NEIL2, CCDC82, SKP1, U2AF1L4, PDE6H, OR5B2, CBR3, CARD8, DGKQ, MFN2, NSFL1C, MASTL, KCTD2, VASP, LIMS2, EEF1AKMT3, CLEC1B, GAPT, OAS2, FBN2, TNNC2, CDH2, CCR3, ST7L, PIGP, ADNP, AKIP1, MS4A14, SOFU1, MED15, PLAAT3, EIF2B2, SNRPD2, KCTD10, HIP1, NSG1, SPG7, NAAA, MFAP3L, TMEM9, CD300C, METTL27, COPG2, POLR1E, KLHL9, TIAM1, SNAP29, ARLN, SLC30A5, PRKCB, RHD, CLEC3B, HSH2D, TRPC1, MCMBP, RETREG3, NAPSA, ZNF257, ACCS, ADARB2, LYZ, VNN1, CKB, ATP4B, OVGP1, CEACAM4, MSL2, ZNF212, ATP1B1, MSH3, KRT1, UEVLD, SPP1, FDFT1, PEX11G, CFAP410, SPATC1L, TFIP11, PLEKHJ1, HMBOX1, GPX7, POLR2J, ZNF730, USP36, PTPRA, RCAN1, SLC25A29, HSD17B12, CENPK, RCHY1, LYPLAL1, TIPRL, PELO, TMEM204, TRPC4AP, FLCN, GNAI3, ZNF696, BST1, GALNT9, ELAPOR1, RDH13, INTS6, LCLAT1, DCAF4, PGM5, IL18RAP, ATP5IF1, ACER3, SETD9, AFAP1, MARCO, CISD1, LXN, CLN8, RAB38, NFE2L2, CCNA1, MGMT, IQCB1, LGALS2, SRI, NSL1, COL18A1, DHX32, DYNLT1, TGFBRAP1, LRRC23, ZNF654, MRPL52, CYTL1, LINS1, ZP3, UBALD2, MMUT, FHL3, GNB1L, YWHAB, IER3, LPAR1, PRR13, BCR, SLC22A16, PATE1, SLC66A2, RAB3IP, KIF1B, GPR35, ENC1, MT1F, MAPK1IP1L, SLC11A1, SERPINA1, SLC22A5, TPST1, ZNF598, NUCKS1, ALS2, WDR48, PAM, ANKRD34B, OR2B11, TMEM176A, GM2A, CDH23, BLTP3B, SERPINE2, C3AR1, DAPK1, F2RL1, NTPCR, GHRL, SLC5A11, MAU2, C8orf33, SIRAL2, FAM76B, ILF3, ZNF605, GNA11, CLEC4F, N4BP2, TAGLN, STAT6, TYSND1, AHI1, AXIN1, C9orf78, CIB1, TREML4, CHI3L2, HEATR3, STYXL1, GLB1L, RBPMS2, GSDMB, SERPINB9, NIPAL3, ACOT4, SAPCD2, ACP6, CHP1, GSTM4, IKZF1, PYGB, B3GLCT, ZFAND2A, HPCAL4, ABHD12, ADK, CIMAP2, ARFIP1, GSDME, SYNJ2, CPVL, B4GALNT3, NKX3-1, MRPS10, EPN3, CEP192, PRMT2, OR56A1, THEM4, ENTPD4, RBPJ, SPATA20, CYP27A1, FAS, CNTNAP2, ADGRE1, QKI, TMEM97, RNF207, RHOC, CDK5RAP2, ANGEL2, PF4V1, FCRL5, KRT72, AAGAB, CLHC1, CASP9, NUP88, MSRB2, C19orf12, PRND, FEZ2, NRG1, PRDX5, XRCC1, RRP12, SPRYD4, ORMDL3, COQ8A, SCAND1, P2RX1, SHMT1, TMEM25, CD276, JAKMIP2, TMEM98, HLA-DRB5, CLEC2B, RGS9BP, VPS28, KLRC3, SLC12A7, AMDHD1, H6PD, CRAT, IL17D, MYOM1, TPM2, ABAT, BLM, DENND5B, NDUFB10, TMIGD3, BTN3A2, BBS2, RMI2, CLRN1, CYP2W1, MTPAP, YIPF5, NT5C3A, RPL13, CPEB4, C7orf25, IRF5, HERC2, ISCA2, IPO8, SPG21, PPP2R3C, DNAAF11, C4BPA, RGS17, ZNF593, CYP26B1, SFXN4, RNASET2, NLRP2, POLR1D, PGAP6, SCGB3A1, TPP1, ERMAP, LSS, ZNF333, C17orf75, BTNL3, SNAI3, LRIF1, TNFSF8, RNASE2, TYMP, WDR5B, TPD52L1, LIPA, MYO18B, SNRPD3, TNFRSF10B, CSTB, KCTD12, ZSCAN29, HOXB2, FAM117B, PVALB, MED10, MAN2C1

Column: 1755-8794-2-1-S1.xls-Celiac_500kb-HUGO
Genes (507): COMMD5, ADI1, GP1BA, MRPL54, NUP35, CALCOCO2, HIP1, SETD4, AMDHD1, SLC36A1, NFE2L3, UAP1L1, TNFRSF10B, CNOT7, SLC37A2, TTC19, KLRC3, AKAP10, ERMAP, P2RX1, CASP9, WLS, NUCKS1, SPRYD4, DHX57, GM2A, TPP1, TSPAN14, CYP2W1, SNRPD3, NAPSA, RCHY1, PASK, DCLRE1B, KCTD12, SH3YL1, ANGEL2, RPL13, TPST1, DPYSL4, CPVL, LIPA, P3H3, ASGR2, SYNGR1, TIAM1, UPK3B, COQ8A, ZNF333, ZP3, ST7L, PI16, DCAF4, HMBOX1, EIF2B2, CLEC12A, CLRN1, MAD2L1BP, GGH, XKR3, TPM2, MAN1A1, OR2B11, PAQR6, NRG1, PRMT2, PYGB, GLB1L, EEF1E1, BLZF1, PIAS2, TARDBP, NUP88, NEBL, ORMDL3, STYXL1, TMEM98, RHOC, BBS2, MT1F, KLC3, PTER, SLC66A2, SLC22A16, BRINP2, MAP3K2, GSTM4, MYO18B, MACROH2A1, HOXB2, MSL2, IL17D, CTSF, PAM, TFIP11, ENTPD4, RRP12, NQO2, GNA11, TMEM25, CBR3, GRHPR, CARD8, KLHL9, TNFSF8, CFD, CEACAM21, TRPC4AP, RCAN1, B3GALT5, CAMK2D, SPG7, PIGP, ADGRE1, U2AF1L4, HBZ, CLEC1B, HPD, TYSND1, GSDME, CDC7, MCTP1, AFG2B, HSD17B12, NT5DC3, PGM5, YWHAB, ZNF429, DUSP14, MRPL27, TUBB3, INPP5E, MPZL2, CSTB, IRF5, CD302, TAGLN, FAM117B, RTP1, RPL28, OLIG1, ELAPOR1, CD207, ZNF212, PRDX5, ZNF254, RBM12, SH2D3C, KIF1B, TEK, SLC5A11, SQSTM1, BLM, MRPL43, JAKMIP2, ATP4B, CLEC3B, PTPRA, OXTR, MTFR1, SUCLG1, IPO8, CLN8, PRMT5, DNAH9, NT5C3A, OVGP1, EXOSC6, WDR48, ACP5, NUDT2, VNN2, LXN, GNB5, POLR1E, CIB1, WDR5B, IL18RAP, NEIL2, MAGEF1, FHL3, SCRT2, ADGRE2, CDKN3, SCAND1, CHURC1, TRPC1, FBN2, SLC12A7, SERPINE2, MED22, TMEM97, TTLL4, DHX38, DAPK1, VASP, LRRC8C, KCTD2, NT5C3B, PGAP6, SNAP29, CHPT1, NDUFB10, COL18A1, KCTD10, CCR3, RAB3IP, PF4V1, VPS28, SCP2, STOX1, RBPJ, PDXK, DGKQ, EPHX2, TMEM80, LYPLAL1, IKZF1, ANKMY1, A4GALT, CYP4F12, ATP1B1, NKX3-1, LSS, OAS2, VNN1, TTC9C, ZHX2, MSLN, CCNA1, STAT6, ADNP, CHST13, FDFT1, TRPM8, FAS, ISCA2, GALNT9, SSU72, CLEC4F, CPA5, ALS2, INPP4A, SULF2, ACTA2, LAT, RAB14, PVALB, EPN3, ARNT, NSUN6, EXOSC9, PPIE, HP, TYW2, ZNF654, VAMP4, KREMEN1, NME4, LCLAT1, TFG, ZSCAN29, PAPSS1, FEZ2, DSP, DNAJC15, MT1X, GOLGB1, ADARB2, NT5M, S100P, ARRDC4, CYP26B1, HPCAL4, TPD52L1, CPEB4, RDH13, SERPINB6, COLGALT2, GATM, TNNT1, GHRL, BCR, SF1, ATP5MK, PITRM1, BTNL3, NLRP2, SCGB3A2, PLEKHJ1, HSH2D, CDK5R1, CEP192, SFXN4, VRK3, GNB1L, MDGA1, NOD2, ACP6, ACOT4, ZFAND2A, SMC6, PLA2G4C, ZNF593, MAN2C1, GSDMB, LGALS2, LILRA3, SHMT1, ZNF605, MSRB2, KRT1, PPIL3, CDH2, RAB38, SVBP, ADAM2, SNRPD2, TNNC2, MYOM1, GPX7, OLFM1, SLC25A29, PELO, SLC2A8, TGFBRAP1, LPCAT2, ATF7IP2, GCNT2, GNAI3, SERPINB9, DHX32, SERPINA1, SARS2, PEX11G, MRPL19, HYAL3, LYZ, ADORA3, RNASET2, RAD51C, NIPAL3, DNAAF11, NFXL1, VASH1, KCNK17, SNX19, FLCN, ABAT, FCRL5, PCNT, AXIN1, C4BPA, STRN3, SPSB2, RGS17, B4GALNT3, PLAAT3, MYOM2, NAGK, FOLR3, PRORP, RCVRN, ACER3, TMEM9, GPR35, SKP1, RNASE2, ZFP2, SCAPER, CYP27A1, RHD, RNF182, RNASE3, SLC22A5, ANKDD1A, MED1, ASNSD1, MASTL, CDH23, ZNF598, ARFIP1, SMAD5, GRB2, GCAT, EBPL, PADI2, THEM4, EZH2, TIPRL, LINS1, H6PD, USP36, GSTT1, BST1, CRAT, TSGA13, MRPL52, GCDH, AMFR, TMEM51, MTX1, NDUFA10, MED16, AHI1, ADK, MRPS10, H1-2, BAMBI, DEGS1, ORM1, IER3, PHGDH, LRRC23, SPDYA, IRX3, NSFL1C, QKI, POLR1D, NAAA, IQCB1, SPG21, OR5B2, SLC11A1, HERC2, YIPF5, ENC1, PEX7, CXCL5, SF3A1, ZNF696, OR56A1, RELCH, MPHOSPH10, KIR3DL1, ACACB, CEACAM4, CLEC2B, ZNF354A, BNIPL, BTN3A2, C3AR1, NFE2L2, CBS, LIMS2, DYNLT1, MMUT, CD9, FOXRED1, ILF3, SLC67A1, FAM76B, DDX59, SPATA20, BRWD1, PDE6H, MGMT, CCDC24, KRT23, ADCK1, SLC30A5, ABLIM3, CD300C, CKB, SCGB3A1, RSU1, TREML4, CNTNAP2, PEX6, MARCO, TAF5L, MFAP3L, ATP5IF1, BTN3A3, MTPAP, GSTM3, RTN1, CAT, CHI3L2, SPP1, CYTL1, SHTN1, WDR41, RTN4, METTL27, MSH3, UBALD2, SYNJ2, SKAP2, F2RL1, EIF5, PRKCB, CDK5RAP2, MFN2, CLEC4C, SNAI3, MED15, TIMM10, ABCC3, SRI, XRCC1, POLR2J, RBPMS2, PRND, RPS6KA2, FAM53A, CD276

Column: 1755-8794-2-1-S1.xls-HapMap_250kb-Ensembl
Genes (1810): MRFAP1L1, ACADVL, RAB40B, POLL, GPR108, TRIM4, HEG1, ST6GALNAC4, PEX5, GRK5, PNMA1, CEND1, IPO8, GLIPR1L1, ABHD11, BTBD2, RBPJ, CYP2F1, PRTG, UBE2L3, SIGLEC6, DIPK1C, MEPCE, MEGF9, INTS11, S100A10, CDH26, CRLS1, BNIPL, TMEM14C, SLC35A1, OXER1, MTG2, TRA2B, MRPL19, COX17, ZBTB38, PANK2, ADGRE2, FOSL2, CCDC34, TBC1D14, MKRN2, NUDCD1, SNRNP27, TMEM41B, ALK, OXLD1, ATG7, FAM81B, DIP2B, OR10A3, LGALS9, KDM4C, ABHD12, CLGN, SERPINA9, SCFD2, SLC37A1, CLIC4, GDNF, SCIMP, BCL2L13, PRDM16, CACNG3, SF3A1, KLRC4, TIMP2, BPIFB2, PTPRG, AGA, MAGI1, ABRACL, JAZF1, PLIN2, EPAS1, BNIP5, CETP, CCDC141, CXXC1, CCDC17, VARS2, UNC13B, ZNF510, TMPRSS2, OLFML1, POMP, SCGB3A1, DENND1A, AMPH, RHOU, SHMT1, TBC1D15, UBE2Q1, SGPP2, FABP6, PRIMA1, ZFYVE21, ACTR2, PRR5, ORMDL1, TMEM80, LRRC37B, RPL14, MGP, MSH5, HBQ1, ZNF438, KLF11, NCF4, SAMD10, TK2, ZNF160, ST7L, RPL37, PDS5A, BAK1, DYNC2I1, LILRB4, SVBP, CPEB4, VPS11, PSEN1, DELE1, KDM3B, EDARADD, AGL, IGFBP7, BMP3, RHOH, KIR2DL1, BTBD3, RNF181, RGSL1, CTNNA2, NQO2, PTPDC1, CD47, MICB, DST, PGCKA1, KLF7, HPF1, EPSTI1, ZNF605, NF2, CILP, AIFM2, TYROBP, PLA2G4C, ADAMTS15, TCP11, AKAP10, COA1, RHBDD1, OCIAD2, PLA2G4D, PROCR, ACSF2, ERCC8, PLXNA1, DYRK2, FAHD1, SEPTIN3, PDGFB, CENPM, DDX39B, CBS, TTC3, ZNF266, PRKRA, MYH1, PPP4R4, PBX1, CIB2, PSORS1C1, HLA-DRB5, IRGC, SIVA1, EIF2B2, SOCS4, PTPN3, POLR2E, NLRP2, CNR2, PITPNC1, C19orf18, NEK6, GSDME, ZFP57, TYW2, EEPD1, BLNK, DHX32, TAF6, SDHA, STK32C, ACSS2, HPGD, IBA57, SRSF3, FOXF2, PACSIN2, PLSCR3, MOB1B, PDE1B, C11orf21, ATP1B3, WDR73, PRKCB, ZNHIT6, IGSF22, LRBA, ACP2, PLAAT3, ATP6V0E2, ENDOG, SIK3, CCDC126, DLL1, CCDC150, STK25, RNF166, MTHFSD, EMP3, MRGPRF, FAAP24, IL2RA, TTC24, RPTOR, CHMP3, RNF8, MFSD12, TACC2, RAD51, NR1D2, EIF5A, RIBC2, RPS6KB2, SMPD2, ZNF365, MRPL32, ADH6, GAA, LTBR, HSF5, FAT1, TRPM7, SMIM19, RANBP2, HLA-DMA, VSIR, PAX6, NXPE3, VPS50, PVALB, PDAP1, NRXN3, FMNL2, OAS1, MMACHC, ZBTB42, DAP, LHPP, CDC42SE1, MTARC2, MRPL42, IGFL1, SLC25A16, CD109, CRYZ, RNF43, MBD1, PEDS1-UBE2V1, SLC9D1, RGS12, SH3YL1, ELAC2, C10orf88, GPATCH3, VLDLR, AZIN1, ZNF584, CHIA, SLC12A7, PLEKHG5, KIF1B, MRPL54, VIPR1, FLVCR1, C2CD5, NT5C3B, FBXO43, LZIC, COLEC11, IRF6, POLR1H, PIP4K2A, TLCD4, TAPBPL, CYB5R3, P3H1, NAPG, NUDT7, TBC1D4, SLC2A7, NPM1, ZNF79, ENC1, NPAS3, TBC1D8, SERPINA1, ARFIP2, NOMO3, MRPL27, SYNGR1, HNRNPL, SPOPL, PBX2, SUSD1, NOM1, CDH23, MMUT, MDM4, PEX14, TDRD7, CST2, REXO1, ITIH4, SCLY, FOXJ1, PRR4, KIAA1217, CAB39, LARS2, PLD3, CWC15, NIPA2, KLRG1, MEGF11, ZNG1E, OTUD7A, CDCP1, ZRANB1, B4GALT1, DNAJC15, KAT7, RPN1, HAS2, SERPINA5, CHORDC1, MAVS, NEXN, FARP2, RC3H1, FOXP1, LCMT1, AKNA, TTC19, BTN3A2, MORN3, NGDN, SERPINB1, ZNF551, SCMH1, CHODL, TBCA, MAP3K21, DOCK10, ZNF784, WWOX, GSDMD, MB21D2, FN3KRP, FTSJ3, RNF138, B3GALNT2, FSCB, TAF11, AAGAB, PTPN2, CMPK1, PRDM2, KLHDC4, ZFP28, SFT2D1, SERTAD4, CAMKK2, NDN, GATAD1, CCP110, TSPAN10, CSNK2A1, INPP1, JAK1, MFN1, JPH3, GXYLT2, GCLM, NME1-NME2, RCL1, RYBP, NHERF1, SBDS, MDGA1, MOCOS, HDAC10, IRS2, HDDC3, ATP6V0A2, COLEC10, FZD1, POMZP3, KCNC4, TIAM2, GNAS, GBP3, HS2ST1, ZSWIM4, PCYOX1L, LARP1B, C9orf43, SLC7A7, PLCB2, LARP6, RNF10, TEX14, SLC22A5, MIX23, PSMG4, DNAJB14, RAB14, DDX51, NXT1, PIGF, SLC25A26, NR2F2, HHLA2, RNF167, IFT74, RPRD1B, ZSWIM1, PDZRN3, KLHL27, ADGRG3, GLTP, CHKA, FGFR2, PIGN, DCLK2, KDM1B, IL26, PIK3R1, UBQLNL, NDUFA9, GNL2, ANO7, SPRYD4, SEC16B, IVD, FBXW8, SURF6, LRRC28, SPACA1, CA13, PPA2, MTHFS, RNF19A, ARMC12, ST8SIA5, TRIM47, CD79B, TMEM44, ABCC3, RAD18, C1QTNF3, LRP3, WDR17, CENPL, CCDC180, C9orf57, NAAA, UGT1A6, NUCB2, RBBP5, NDUFS5, SRRT, ACTA2, EIF3J, NEIL2, BFSP2, ANO5, GNG2, AKAP13, N4BP2, CDHR5, SLC17A2, RAPGEF1, ING1, HFE, SLC68A1, TMEM82, SH3GLB2, AHSP, TIPRL, GPBP1L1, WDFY4, TRAPPC2L, TTC23, TMA16, F2RL3, CPT2, CIITA, ZMYM5, CUEDC1, TRIR, COL15A1, RUNX3, HADHA, DIDO1, SLAMF9, SH3GL2, NAGK, ILRUN, SGCZ, TDRD9, OTUD3, IL21R, RAD51B, SQSTM1, CSDE1, GAS7, FBLL1, CPSF1, GPRC5B, SRSF12, EEF1D, RCSD1, ENGASE, TXN2, POPDC2, OPA1, TMEM106A, ZMYND12, IRAK1BP1, ACOX3, KREMEN2, GPATCH2L, PTPN7, ANXA5, HLA-DQA1, VAMP1, GARIN6, NTAQ1, PGAP6, SPSB2, ERGIC1, NFATC1, TMOD1, KIRREL3, ENTPD1, GOLGA4, HOPX, HPS1, TIMM10B, STIM2, NAA35, LYPD6B, FBRSL1, SRGAP1, AXIN1, MRPL30, TMC4, ATP23, GLUL, PFKP, SNAP29, WIZ, KAT6A, CHPT1, KIAA1958, MKI67, CENPQ, GTPBP4, DPP6, TUBB6, CAV1, TGM5, ADAT2, UTRN, ZNF791, CTU2, FBXO32, ELP5, BMAL1, RPLP2, SIGLECL1, PGLYRP2, NSUN2, RCOR1, HAUS8, PSMD1, SPPL2B, TMEM244, CCDC107, FAM167A, OXA1L, ASF1A, RXRG, ANGPTL6, C20orf204, C3, ZNF593, PIGQ, PGGHG, GPR37, KAZN, TULP2, COG4, AQP2, CYP4B1, AP3M2, TRMO, STXBP2, LRRC14, SSR3, OXCT2, FBXO44, PRDM12, C1QTNF6, CHML, PPP1R1C, UBTF, MRPL14, CSTF3, RABGAP1L, SMU1, DNTTIP2, RNPEPL1, UHMK1, COMMD2, PNPLA3, AP1S1, SIK2, TIMM22, SYCP1, ARFIP1, CEACAM21, PRICKLE1, MAGOHB, TMEM230, WDR7, SLC31A2, NVL, WARS2, SPINT2, CLDN15, EIF4A2, PNMA8A, FGD2, PFN4, EIF2S1, MAP3K8, FBXO36, METTL14, PEX11A, EFHB, TLR10, MSLN, FAM50B, JADE2, VPS13D, UBE3B, HP1BP3, PROKR2, CAT, CACNA1S, SYNGR3, MRPL36, PHTF1, HCFC1R1, HDAC4, RBM6, HSPA1B, PPP2R5A, THAP6, FOXRED1, MYBPC2, KCNK12, NEIL3, USP5, CCR8, DAPK1, RPS27L, PHIP, FDX1, ORC2, FANCM, GAREM1, ZNF213, ZXDC, ICA1, UVSSA, FAM177A1, LMNTD2, FSD1, SBNO2, CCDC92, TAF1B, CSTB, PCYT1A, TMCC3, CDKN1A, CLCA2, EEF1AKMT3, ZBTB16, DNASE1L3, RSPH1, KCNG4, COMMD6, TSPAN14, FBXL7, KCNJ14, ASTN1, YIPF5, RNPEP, GNA12, PLEKHA8, LOXL2, LRRC1, TST, ABCF1, DUS3L, GGCX, HLA-C, TMC6, SPATC1L, HAPSTR1, OAZ3, ANKDD1A, FLYWCH1, PRLR, GRPEL1, TMEM50B, ACP6, TSPAN3, PMFBP1, TMEM8B, CCDC174, IQCB1, MAN1A2, BTN3A3, GPR35, KANK3, STX16, PYM1, CA12, ABRAXAS2, GRAMD4, NHLH2, LDLRAD1, MPHOSPH6, TRIM63, CD69, PAX8, SNX16, KLHL9, DGKQ, EIF4A3, MYEOV, HIBADH, CPA4, LARGE2, ANP32A, UBE2O, IFIT5, HSPA1L, ARL4C, ALG6, HROB, RCN3, PCBP3, ADAM15, QRSL1, LRWD1, A1BG, CRYBG1, PIDD1, UGGT1, PPFIA1, SPMIP6, MTTP, IGF2BP2, USP20, LSM11, BEND6, CTSS, NKTR, PARS2, ABHD4, UBE2I, LINS1, B3GALNT1, GDE1, KIF16B, GPAT3, ZNF292, ZNF695, PSTK, ULK3, GIPR, SUCNR1, TAS1R1, SELENOS, PTER, GRHL3, PACS1, DCLRE1B, CHST11, UNC5B, C1orf198, NETO1, TTC9, ELOVL5, RMI2, RASSF2, ITK, NLRC4, VKORC1, GPLD1, B4GALT2, ALDH8A1, ARHGEF19, APTX, KLHL36, NUDT2, NANOS2, MTFR1L, KCNK17, AIF1L, SFXN2, TRIM5, NPHP3, RPS9, DHX36, DTNBP1, RARB, PICK1, ACCS, UBXN11, MARF1, MCM9, SNX2, PELO, ZSWIM6, MICA, TMBIM1, TBCK, MFSD6, NEDD9, AMFR, CLEC16A, MRPS14, MTFR1, ZBTB1, AIPL1, TEDC1, TMEM219, PAM, TIE1, RBM33, DNAJB2, MTPN, CNN2, POU5F1, EEF1AKMT2, MCM3AP, KGD4, RDH10, METTL27, NIPAL3, TRMT10B, ZNF586, PDXDC1, PPDPF, ATP6V0E1, RDH5, SDAD1, IL11, HACD4, SDF2, TNPO3, SLC25A25, CACNA1G, RPUSD4, ZNF143, IGFLR1, USP6NL, ABCC4, HLA-DOA, OR6S1, F7, SYNGAP1, CIB3, MRPL43, SLC27A5, CDK5RAP2, TGFBRAP1, CCDC3, CILK1, ZFYVE19, ATG16L1, LAPTM4B, ENOSF1, REG3A, ILF2, DGKE, VAC14, GYPE, ZNF132, FOXC1, THOP1, PLPP1, PXDN, RARRES2, TTLL12, RAB1A, PYROXD2, EIF5, UGT2A1, CUTA, MYORG, CYFIP2, LZTS3, IQCE, GLP2R, PMF1, ZNF155, KANSL2, CELF2, PKNOX2, ROR2, TUBB2B, JSRP1, VAMP4, ADAMTS5, UTS2, CHEK2, PBX4, SAMSN1, CIB1, CTNS, CKAP4, CRYBB3, ERCC2, PROSER3, OSBPL8, C9orf78, TTC38, PPWD1, JAKMIP3, WFDC3, EIF2AK1, SURF1, IFT54, CRBN, SERPINF1, TAF13, CDC42BPA, LURAP1L, INSIG1, IQSEC1, BLK, SLC37A2, SF1, ZBTB14, DYNLRB2, CFAP91, DPH3, RNF144B, LNP1, GMEB2, ARAP1, SERPINB8, SLC2A8, ARSA, OXT, GUF1, TRIM44, FLNB, CACUL1, TBKBP1, UBL3, UIMC1, CGAS, KRT86, ARHGEF10, POLR2J, S100Z, ASCC1, PRKCI, ZNF516, ZNF614, SULT2A1, WDR18, SCAMP3, SPAG7, KIAA1549L, BEGAIN, ERMAP, ZNF493, PAQR4, COL4A3, NCAPD2, RALBP1, CCNYL1, RAPGEFL1, WDR70, UBE2H, CLEC4A, COX11, CAMK1D, RMC1, RPS16, RAD17, HOXA13, TMEM50A, MCAT, CABYR, SLC39A7, C6orf47, PXYLP1, TRIM35, NHERF4, VPS13A, ZNF28, XRCC3, LCE1E, ZNF45, CTSK, FFAR1, ARNT, PKD1L2, CACNA1I, TMED6, IFT38, KRT81, SMURF2, MRPL34, TIMP3, WDR48, RPL13, MAEL, CFL2, SPMIP4, CYB5D2, GJA10, DGUOK, PRIMPOL, CD300E, P4HA2, CEP170, WDR41, ABTB2, ANKEF1, GJC1, ADCK1, TRAPPC4, DHDH, POLE4, ZNF215, MEF2D, SPATA31F3, CPNE5, WASHC4, SASH1, SEC22C, TMC5, RNF7, CCNDBP1, MRPL28, RPL8, CTSW, CDC123, PIGP, ANKFN1, TNS2, ATOSA, TRPT1, METTL4, ACKR2, SP4, CENPK, ART1, CD22, TOX, NAT2, PLXDC1, HCLS1, DRC8, GBP1, TLR2, RRP7A, PGS1, ADI1, IFNAR2, THOC6, LRRC23, SLK, ERAL1, SDR39U1, MTNAP1, SYMPK, AMDHD1, THSD4, SERTAD2, PPP1R26, CEP164, THNSL2, POFUT2, AKAP3, CDH18, LDHC, IGFN1, GM2A, ARV1, SSR1, DXO, MRPL21, SLC35D4, DCTD, EPB41, COMT, P2RX4, IRF5, PTGIS, SPPL3, EBPL, SERPINB9, ANGPT2, BBS2, RXRA, SZRD1, GCK, SH3TC1, ILF3, CLDND1, OVGP1, NSMCE2, CCDC86, CORO2A, GSTA4, POLR1E, MCPH1, PPP2R3C, SPNS3, C1QTNF4, EPDR1, NT5DC2, ZNF211, MED17, GEMIN4, SSTR2, TTC28, GNMT, RPAP1, RESF1, ELAVL2, SLPI, SLFN12, NDUFA3, PLXDC2, SUPT3H, SRR, TSG101, ACTR1A, DDX27, ADRB2, HASPIN, CNOT9, PSMD3, SLC26A8, C17orf75, C3orf52, TIMM10, SEC31A, PCDHGA2, PCSK4, CLPTM1L, FAM194C, AKT2, ST8SIA4, PATJ, MYRFL, ITPA, KCNK3, CRTC2, RGS3, RBCK1, MGMT, FBH1, FLCN, DMAC2L, SYT2, CCT6B, GMCL1, ASRGL1, TMEM184B, ITIH5, NCAPG, SLC71A2, MYBPC1, FAM209A, VPS28, TM7SF3, CAV2, NRP2, UMPS, AFF1, EML3, SPX, NUDT13, MIEF2, PCSK2, TCF19, TNFRSF13C, RING1, CEPT1, MED6, NSUN4, YWHAZ, PKHD1L1, CASP9, LRRC61, TBC1D1, IQCK, PELP1, FEZ2, ENTPD4, SSPN, CSNK2B, VWA5A, TLE6, SGK2, EDEM1, COLEC12, SETD9, RRAGA, MCOLN2, MASTL, RELN, HNRNPH1, ZFP14, APOLD1, BLOC1S5, TMEM200A, TNS3, SLC39A14, RBMS2, EHD4, EMC9, CD151, POC1B, HPCAL1, SPI1, HEATR6, CCHCR1, NT5E, MAS1L, JAM2, COL4A4, CHI3L2, RPRD2, ZNF230, C1orf115, HLA-G, TYMP, MED8, NAGA, GFM1, VAV3, PDCD4, MAP3K2, TRIB2, ZSCAN29, GATA3, FKBP9, ATF7IP2, PIP4P1, XKR6, PSMG1, SPATA20, DOK4, PLEKHO1, NFYC, RUSC2, PRSS57, PDE4A, ARSB, RPS12, HEBP2, CCDC167, CYP4F2, MAPK9, S100A13, KRT23, FDPS, NXPE1, ZNF618, FCRLA, PHPT1, PLGRKT, NDUFV3, RINT1, FAM13A, PANX1, ATP5IF1, LST1, FZD6, FOXN3, AQP11, SCRN2, CAPZA1, GPD1L, EXTL2, MED29, POLR3F, GIGYF1, ANAPC13, SAMD12, APOBEC2, OSCP1, TLR1, TESK2, HSD17B8, UQCRH, ATP5MK, IKZF1, ABCA12, PLTP, BCAT1, ATP9B, AQP6, MAP2K1, KIF12, DPYSL4, GNPAT, SERAC1, MANEAL, PEBP1, IRF2BPL, IL6, GAMT, LY86, STAT6, CCDC8, NT5DC3, UROS, CDC7, TESPA1, PIP5K1C, RMP64, PMCH, RRM2, TRPC4AP, PHC2, SNTB2, SLC25A38, RIOK2, CCDC85A, TTYH2, CD177, RHOQ, HIRA, ZNF25, ECHDC3, GUSB, MICU1, WBP2NL, SLC13A1, AHI1, SEMA5B, NELFCD, CCS, MLH3, PRCP, C4orf33, XRCC1, CMTM1, SERTAD3, BBS9, MRM2, NMRK1, LMX1B, ENTPD5, RRN3, MEAF6, ARHGAP45, RRP12, ZNF85, TMC8, MMAB, TMEM218, UGDH, NTPCR, DUSP15, UBA7, PLA2G2E, KIAA0513, MTARC1, ARHGEF3, COQ5, MMS22L, KDELR2, SYDE1, TARS3, BTNL9, B3GLCT, PHYH, PITPNB, RBM43, PAPSS2, CRIPT, GDAP1, SLC1A4, GLMP, MXRA7, WBP1L, PCP2, AKAP7, APIP, CAPN12, GSTM1, GHRL, RIMS2, RABGEF1, CMIP, ZCRB1, AP3S2, TEAD2, CZIB, ASB2, NAGPA, CCDC137, MYOM2, CTSH, LIAT1, ZC2HC1A, ZFR2, PLG, MRO, SIRPB1, UBE2G1, TPH1, SLC44A5, NME6, KIFC2, TCF15, HLCS, NOL6, TPCN2, SRSF4, DSCC1, PHACTR1, RETREG3, FBXO11, SSC5D, IFI27L1, IL20RB, BLOC1S2, ZNF638, OGFRL1, FAM234B, DEFA4, MYH11, TRMT61B, CCDC18, SH2D5, STOX1, AKIP1, TRIM13, C19orf47, DPH2, HNRNPAB, MCF2L2, DDIT4L, HIBCH, RBM47, PDCD2, NR2F6, ASPM, CLSTN2, CNKSR3, NMNAT3, CIPC, CNOT1, EED, CDK2AP1, GNRHR, ABCA6, POU6F1, ERAP1, SLC71A1, SUMF2, BPTF, RAB31, MYO1E, BPGM, ERO1A, MTERF3, RNF19B, BICRA, RILP, NDOR1, SETD1A, LHFPL6, CCT8, DTWD2, FOXH1, GNPDA1, ZNF22, IL16, YEATS4, RBM44, ZNF587, DUSP18, TPCN1, ZNF384, CACNG2, GCSH, NSA2, FCGR2A, LLGL2, SMPDL3B, ACOT4, CDC42BPB, VPS13B, FOXA3, TFEB, CLIC6, PYROXD1, NTN5, LMBR1, CREB3L4, TIRAP, POFUT3, MFSD2A, HMBOX1, CTSD, ANXA7, TKT, NIPAL2, EPHB2, LRRIQ3, GPANK1, ALKBH5, RPP40, RNASE6, NEO1, ZACN, ZNF84, MTUS1, USP12, CYP24A1, PUS7L, ADAM21, LMF1, RBM27, MED16, FKBP5, CRNKL1, ZFAND2A, URB2, SSBP4, RALB, PILRB, MEAK7, ASB6, LRRC8C, KLHDC10, SLC35G2, PEX6, ZNF264, RGS16, DCTN5, FERRY3, HDLBP, GIMAP8, WDR35, PIMREG, ACTL6A, DUSP4, SRGAP3, SFSWAP, CCDC32, CIAO1, CELF4, FBXO7, RFX7, ZNF581, LRRC8B, THAP5, SP110, SNX7, AKAP1, UBE2G2, POLR3G, FNDC3B, SIRAL2, CCN3, PARD3B, CDIP1, TGIF1, MORC3, TMIGD3, SP140L, HSD17B12, TAP2, PNN, CLHC1, ZBTB20, CAMKMT, ADCY9, ORMDL3, KCNQ2, TNNT2, CLNS1A, FLYWCH2, DENND3, SLC35G1, NFASC, ST3GAL3, HSF2BP, RAMP1, SHCBP1L, PM20D2, KIR3DL1, ZKSCAN2, HDDC2, PEX7, APC, ACTMAP, SMARCE1, MTCL2, CPNE8, STBD1, LRRC45, SULT4A1, SMYD4, RILPL2, PPP1R13L, NME7, HLA-F, GTPBP3, OSBPL10, DDX1, DTNB, RAB15, TMEM107, ABCA1, TSPAN32, SIX3, TREM1, ZNF436, MRPS9, PTPRD, COPS8, SLC25A29, OTUD6B, FABP7, TUBB2A, OR5BS1, SPON2, TMEM220, NSL1, CAST, CCDC88B, SUN5, NUTM2A, LPA, SMAD2, UROC1, NFYA, KCNH1, FBXO28, SPATA9, NDUFAF1, ZNF83, PPFIBP2, RIGI, CCNB1IP1, TMEM156, NALCN, CARD8, PTPA, MAD1L1, RPL12, HCRTR2, STRA8, CLEC2B, AKAP8L, PPP1R11, ZNF324, SLFN5, CCSER2, ECE2, SULF2, MFAP3L, DCUN1D2, MTHFD1L, RCHY1, LPGAT1, NDUFA10, DHX38, WSB2, C2CD2, PPP1R37, FIBIN, SNX11, WHAMM, ARK2N, SFI1, FOXA1, GLIS3, ZNF787, KTN1, PYGO2, DIS3L, ZNF391, NPW, STARD13, C2CD3, SMG7, CCDC142, SLX9, B4GALNT3, USP36, ENAH, ARID5B, HMGA1, IP6K2, CHTOP, ZFHX4, WNK1, EIF3C, FRRS1, CAPG, VWA2, PLAC8, EIPR1, SLFNL1, MAML1, XRRA1, KRT38, RTN4, NAPRT, PPP1R3B, TSPAN1, ATP13A1, C2orf68, ZNF37A, TCP11L1, CADPS, OLA1, COL16A1, TRMT13, IREB2, SPTLC2, GGACT, MMRN2, BACH2, NOP9, C21orf91, ZNF502, ITGB2, GTF3C5, CDKN2A, TEKT5, STYXL1, ATF5, CEP89, CHMP4C, CCNE1, REEP5, BRWD1, CCM2, NEBL, SNRNP40, PRPF6, HYCC1, CAPZA3, TIMM17A, SLC25A41, SPG7, IMMT, NCOA1, TLN1, ZNF44, GPR39, MAEA, KCNN1, IGF1R, BIRC7, FAAH, MAP2K2, AP1AR, INO80C, TAMM41, IL19, BMP8B
